Paper: PMC5760911
Source: Rummagene, which extracts columns of genes from supplementary tables. Genes are given as human symbols even where the study used another organism, and not in the table's order.

Column: main.nxml--Drug
Caption: than 2 min respectively. The chromatographic resolution parameters for the drugs are reported in **Table 2**  Chromatographic resolution parameters for the assayed drugsMETATEASPLSNTSNATRGLIEZECLOFEN
Genes (6): ATM ATR GLI1 MET SPN TSN
